Paper: PMC6745026
Source: Rummagene, which extracts columns of genes from supplementary tables. Genes are given as human symbols even where the study used another organism, and not in the table's order.

Column: 439_2019_2050_MOESM10_ESM.xlsx-Sheet1-Unnamed_6
Caption: Supplementary material 10 (XLSX 10 kb)
Genes (13): HMSD SERPINB10 SERPINB13 TCF4 SERPINB7 SERPINB8 SERPINB4 SMAD4 SERPINB11 SERPINB12 SERPINB3 SERPINB5 SERPINB2

Column: 439_2019_2050_MOESM9_ESM.xlsx-Sheet1-Unnamed_6
Caption: Supplementary material 9 (XLSX 10 kb)
Genes (5): FABP9 FABP12 FABP4 PMP2 FABP5

Column: 439_2019_2050_MOESM4_ESM.xlsx-Sheet1-Unnamed_3
Caption: Supplementary material 4 (XLSX 12 kb)
Genes (54): SERPINB7 ZNF532 KDSR RAX MBD2 SERPINB3 STARD6 SERPINB5 ONECUT2 MEX3C DCC C18orf54 NEDD4L LMAN1 ELAC1 NARS1 SERPINB10 DYNAP HMSD PIGN MC4R CCDC68 SERPINB11 MALT1 RAB27B GRP TNFRSF11A SERPINB12 SERPINB13 SERPINB8 RELCH WDR7 BOD1L2 ALPK2 ME2 FECH SERPINB2 SERPINB4 PHLPP1 SEC11C ATP8B1 TCF4 PMAIP1 CDH20 POLI RNF152 ZCCHC2 CCBE1 ST8SIA3 CPLX4 TXNL1 VPS4B BCL2 SMAD4
